Source: Rummagene, which extracts columns of genes from supplementary tables. Genes are given as human symbols even where the study used another organism, and not in the table's order.

Genes (26): AIP, BAG3, CALR3, CANX, DNAJA1, DNAJB11, ERP44, FKBP10, GANAB, GNAI3, GRPEL1, HSP90B1, LMAN1, LRPAP1, MESD, MLEC, MOGS, NUDC, PDIA3, PDIA4, PDIA5, PDIA6, PPWD1, PRKCSH, SIL1, TRAP1
Column: 10529_2021_3153_MOESM2_ESM.docx-0-Gene_name
Caption: Supplementary file2 (DOCX 98 kb)

Genes (55): ABCC8, ACAD11, ACTA2, ADPGK, ANXA5, APLP2, ATP6V0D1, CAMK2G, CCN1, CHID1, COLGALT1, CTSB, DYNLL2, ERMP1, FAM114A1, FKBP10, FLOT1, FUCA1, GALNT2, GLA, GPD1, GSN, HPSE, HSP90B1, HYOU1, IGF2R, ITGAV, KCNAB2, LAMA5, LAMB1, MAN2A1, MDH2, MOGS, MTA2, PCOLCE, PDIA5, PEX14, PLD3, PPWD1, PXDN, RPN1, SEC23IP, SEMA3E, SMC3, SRP72, STAT3, SYNJ2BP, TAP2, TAPBP, TGM2, TIMM44, TMTC3, TPP1, TRAP1, TUBB4B
Column: 10529_2021_3153_MOESM2_ESM.docx-1-Predicted_gene_target
Caption: Supplementary file2 (DOCX 98 kb)

Genes (47): ABCC8, ACTA2, APLP2, ATP1A3, ATP6V0D1, CHID1, CS, CTSB, FDXR, FUCA1, GALNS, GANAB, GCDH, GLG1, GPD1, HEXA, HYOU1, IGF2R, KCNAB2, LBR, LMAN1, MAN2B1, NFS1, PDIA6, PKLR, PLD3, POFUT1, PPWD1, PREB, PROS1, PTBP3, RAB11FIP3, SCP2, SHMT2, SLC25A20, SLC27A2, SMPD1, SOD1, SRP72, STIM1, STT3B, SYNJ2BP, TIMM9, TMED4, TPM1, TPP1, UGGT1
Column: 10529_2021_3153_MOESM2_ESM.docx-3-Predicted_gene_target
Caption: Supplementary file2 (DOCX 98 kb)

Genes (33): ABCC8, ACAD11, ACBD5, ACTA2, APLP2, ASPH, ATP6V1A, CAMK2G, CANX, CHID1, CTSB, ERLIN2, ERMP1, FAM114A1, FBXL20, FUCA1, GALNT2, GPD1, HYOU1, ITGAV, KCNAB2, LAMB1, LBR, MAN2A1, PLD3, PPWD1, RPN1, SEL1L, SMC3, SRP72, STAT3, STT3B, SYNJ2BP
Column: 10529_2021_3153_MOESM2_ESM.docx-4-DE_protein
Caption: Supplementary file2 (DOCX 98 kb)

Paper: PMC8254715
